Paper: PMC11807115
Source: Rummagene, which extracts columns of genes from supplementary tables. Genes are given as human symbols even where the study used another organism, and not in the table's order.

Column: 42003_2025_7627_MOESM2_ESM.xlsx-figure_5-mRNA_related_to_mechanotransduction
Genes (18): CDH5, ADRA1A, P2RX4, AGTR1, ITGA5, KDR, NOTCH4, NOTCH3, KLF2, NOTCH1, PIEZO1, CCNA1, NOTCH2, NFKB1, HTR2A, NOS3, TRPA1, PIEZO2

Column: 42003_2025_7627_MOESM2_ESM.xlsx-figure_5-mRNA_related_to_cell_cycle
Genes (8): CCNA1, CDK6, MYC, CDK1, CCNB1, CCND1, CDK2, CCND2

Column: 42003_2025_7627_MOESM2_ESM.xlsx-figure_5-mRNA_related_to_ECM
Genes (10): ITGA6, COL4A2, LAMA5, LAMA4, LAMC1, COL1A1, COL4A1, COL1A2, LAMB1, COL17A1

Column: 42003_2025_7627_MOESM2_ESM.xlsx-figure_5-mRNA_related_to_oxygen
Genes (5): ARNT, HIF1A, EPAS1, HIF3A, ARNT2

Column: 42003_2025_7627_MOESM2_ESM.xlsx-figure_5-mRNA_related_to_angiogenetic_factor; 42003_2025_7627_MOESM2_ESM.xlsx-supplemary_figure_1-mRNA_related_to_angiogenetic_factor
Genes (13): MMP2, ANGPTL2, FGF7, PDGFB, FGF2, ANG, ANGPT1, PGF, HGF, PDGFA, IGF1, VEGFA, HIF1A
